Paper: PMC6367752
Source: Rummagene, which extracts columns of genes from supplementary tables. Genes are given as human symbols even where the study used another organism, and not in the table's order.

Column: 13023_2019_Article_1010.nxml--Gene_Mutation
Genes (8): SHOC2, HRAS, RAF1, BRAF, SOS1, PTPN11, KRAS, RIT1
